Source: Rummagene, which extracts columns of genes from supplementary tables. Genes are given as human symbols even where the study used another organism, and not in the table's order.

Genes (5): FLT4, VEGFC, FLT1, KDR, VEGFA
Column: bjc2012501a.nxml--Gene
Caption: positions and biological effects of investigated VEGF and VEGFR SNPs have been summarised in **Table 1**  Chromosomal locations, positions and biological effects of investigated gene SNPsVEGFAVEGFCFLT1KDRFLT4

Paper: PMC3619056
